Paper: PMC13745857
Gene lists read by software from the paper's tables and supplementary files (Rummagene). Names were converted to human gene symbols, whatever the organism studied; row order is not kept.

Column: sj-xlsx-2-bbi-10.1177_11779322261489938.xlsx-Table_1-Unnamed_5
Genes (616): AAR2, ABCA1, ABCA13, ABCA9, ABHD5, ABLIM3, ABO, ACRBP, ACSBG1, ADAM17, ADAM28, ADAMTS2, ADAMTS5, AGPAT4, AHR, AKAP12, AKAP19, ALAS2, AMER1, ANGPT1, ANKRD22, ANXA1, APBB2, APOL3, APOL4, AQP10, AR, ARG1, ARHGAP24, ARHGAP6, ARL5B, ARMC3, ARMC9, ARRDC3, ASAP2, ASPH, ATP2B1, AUTS2, AZIN1, B3GNT5, B4GALT6, BAG6, BAIAP3, BANK1, BCAT1, BCL11A, BEND2, BEND4, BHLHE41, BIRC5, BLK, BLNK, BLOC1S3, BMP6, BRF2, BTN3A3, C19orf12, C1QBP, C1orf116, C3, CA2, CA8, CABP5, CACNB4, CALD1, CAPZA2, CAV2, CAVIN2, CC2D2A, CCDC137, CCDC71, CCNH, CCPG1, CCR7, CD177, CD248, CD3E, CD5, CD58, CD8B, CD9, CD99, CDC20, CDC42BPA, CEACAM6, CES1, CFAP119, CFAP161, CHAF1B, CHMP7, CHRNA2, CHST8, CISH, CLDN5, CLEC1B, CLEC5A, CLGN, CLU, CMPK2, CMTM5, CNDP2, CNR1, COCH, COL4A3, COL4A4, CPA3, CPD, CPEB2, CPEB4, CPNE5, CR2, CRACD, CRACR2B, CRB3, CREB5, CSF2, CTDSPL, CTNNAL1, CTPS1, CTTN, CTTNBP2, CX3CR1, CXCL10, CXCL5, CXCL9, CYBRD1, CYFIP2, CYP1B1, CYP4F22, CYYR1, DAB2, DIPK2A, DMTN, DNAI7, DNM3, DNMT3A, DOCK5, DSC1, DSE, DST, DTNA, EDA, EEIG1, EEIG2, EGF, EGFL7, EGR2, EHD3, EIF3CL, ELL2, ELOVL7, EML6, ENKUR, ENPP3, ENTPD1, EPSTI1, EREG, ERV3-1, ESAM, ETF1, ETV7, EVI5, F13A1, FAM171A1, FAM177B, FAXDC2, FBXO6, FCER1A, FCGBP, FCGR2C, FCHO2, FCRL2, FCRL5, FEM1A, FEN1, FEZ2, FFAR1, FGD4, FHDC1, FLT3, FMN1, FMO5, FN1, FNBP1L, FNDC8, FOXK1, FOXO3, FOXP3, FRMD3, FRMD4B, FSTL1, GAB1, GAPT, GAS2L3, GATA2, GBP4, GCC1, GCSAML, GEMIN4, GFI1B, GFRA2, GGTA1, GIMAP6, GK3, GMPR, GNAI3, GNAZ, GNG11, GP9, GPR15, GPR34, GRAMD1C, GRB10, GRB14, GUCY1A1, GUCY1B1, GYPC, GYS2, GZF1, H2AC11, H2AC6, H2AC8, H2BC11, H2BC12, H2BC17, H2BC21, H2BC4, H2BC5, H2BC8, H2BC9, H3C10, H4C8, HAPLN3, HDC, HECW2, HIF1A, HMCES, HOMER2, HORMAD1, HRK, HSFX4, HSPA8, HTRA1, IDS, IER3, IFI6, IFNG, IFNGR1, IFRD2, IGFBP4, IL15RA, IL18RAP, IL1A, IL1R1, IL1RAP, IL23A, IL32, IL33R, IMP3, IMPDH2, ISCA2, ISG15, ITGA2B, ITGB3, ITGB5, ITGB8, ITSN1, IVNS1ABP, JADE2, JADE3, JAM3, JMJD1C, KBTBD4, KCNG1, KCNJ2, KCNK17, KHDRBS2, KIAA0825, KIF27, KLF10, KLF5, KLHDC7B, LACC1, LANCL3, LARGE1, LAS1L, LCMT2, LCN2, LEPR, LGALS3BP, LGALSL, LHFPL2, LIMS1, LIPN, LONRF3, LRRC32, LRRC70, LRRFIP2, LSMEM1, LTBP1, LY6E, MACIR, MALSU1, MAN1A1, MAN1C1, MAOB, MAP1A, MAP1B, MAP3K20, MAP3K7CL, MAPK6, MBOAT2, MCL1, MCTP1, ME1, MED12L, MED9, MEIS1, METTL13, MEX3B, MFAP3L, MFSD1, MFSD2B, MIEF1, MISP3, MMD, MMP1, MMP8, MMRN1, MPL, MRPL46, MRPS23, MS4A1, MS4A14, MS4A2, MS4A4E, MSR1, MSRB3, MTFP1, MTHFD1, MTHFD2L, MTRFR, MTURN, MX1, MYB, MYL9, MYLK, MYZAP, NABP1, NAMPT, NECAP2, NEGR1, NELFE, NETO1, NHS, NHSL2, NLRC5, NME8, NPIPA8, NPR3, NR2C2AP, NR4A2, NRGN, OAS2, OAS3, OGFRL1, OLFM4, OLR1, OMG, OR2B6, OSBP2, OSBPL10, OSBPL11, OSBPL1A, OTOF, OXTR, P2RX5, P2RY12, PALD1, PARD3, PARM1, PARP12, PARP3, PASK, PBX1, PCSK6, PCYT1B, PDE3A, PDE5A, PDE6B, PDE9A, PDGFRA, PDLIM1, PDZK1IP1, PEAR1, PELI1, PELI2, PF4, PF4V1, PGRMC1, PHRF1, PIK3IP1, PIP4P2, PKHD1L1, PKP2, PLA2G12A, PLAAT1, PLAAT4, PLCB1, PLEKHG7, PLOD2, PLPP3, PLXNB3, PNPLA8, POLR3K, PPBP, PPP1R14A, PPP1R16B, PRCD, PRKAR2B, PROS1, PRRT4, PRTFDC1, PSME2, PTCRA, PTGDS, PTGER3, PTGS1, PTGS2, PTPN12, PTTG1, PUF60, PXDC1, PXMP2, PYM1, RAPGEF2, REG4, RETREG3, RGS18, RGS6, RHOBTB1, RNASE4, RNF11, RNF152, RNF157, RNF175, RNF213, RNF26, RNH1, RPUSD2, RRN3, RRP36, RRS1, RSAD2, RTL10, RTP4, RUFY1, S100B, SAMD14, SAMSN1, SCN1B, SDC2, SDHAF1, SEC14L2, SEC14L5, SELENBP1, SELP, SEMA3G, SEPHS2, SERPINB2, SERPINB8, SERPING1, SGMS2, SH3BGRL2, SH3TC2, SHC2, SHD, SHROOM4, SIGLEC6, SIRPG, SKAP2, SKIL, SLAMF7, SLC12A1, SLC16A6, SLC18A2, SLC20A2, SLC24A3, SLC38A11, SLC40A1, SLC45A3, SLC60A2, SLC6A4, SMIM13, SMIM3, SMIM5, SMOX, SNCA, SNX20, SOCS6, SOX5, SPAG1, SPARC, SPATA6, SPOCD1, SPOCK2, SPSB1, SPX, SRGAP1, SSPN, ST3GAL1, ST3GAL6, STARD7, STAT1, STK3, STON2, STX1A, STX7, SUV39H1, SYTL4, TACO1, TAL1, TASL, TBC1D9, TCAF2, TCF7L1, TCL1A, TCN1, TEC, TEF, TET2, TFPI, TGIF2, THBS1, THRB, TLCD4, TLR10, TLR4, TLR5, TLR6, TM6SF1, TMCC2, TMED5, TMEM158, TMEM170B, TMEM178B, TMEM187, TMEM203, TMEM204, TMEM229B, TMEM40, TMOD1, TNFRSF13B, TNFRSF4, TNFSF11, TNFSF4, TNNC2, TPM1, TRAF3, TRAFD1, TRAPPC2B, TRAPPC3L, TREML1, TREML4, TRIM36, TRIM58, TRMT6, TRPC6, TRPM6, TSC22D1, TSFM, TSPAN2, TSPAN9, TTC21A, TUBA8, TUBB1, TWNK, TYW2, UACA, UBE2L6, UGT2B11, UGT8, UMPS, UNC119B, USP18, USP43, UTP4, VAPA, VCAN, VCL, VEPH1, VIL1, VMA12, VMA22, VNN1, VSIG2, VSIG4, WDFY3, WDR49, WDR82, XK, XTBD1, ZDHHC11B, ZFC3H1, ZNF117, ZNF16, ZNF174, ZNF385D, ZNF416, ZNF496, ZNF532, ZNF543, ZNF557, ZNF689, ZNF697, ZNF77

Column: sj-xlsx-3-bbi-10.1177_11779322261489938.xlsx-Table_2-Unnamed_0
Genes (233): ABCA1, ABHD5, ACRBP, ADAM28, ADAMTS5, AHR, AMER1, ANKRD22, APOL3, APOL4, ARHGAP24, ARL5B, ARMC9, ARRDC3, ATP2B1, AUTS2, B4GALT6, BAIAP3, BANK1, BCL11A, BIRC5, BLK, BMP6, C1QBP, CA2, CCPG1, CCR7, CD3E, CD8B, CD99, CDC20, CES1, CFAP161, CHAF1B, CHMP7, CNDP2, CNR1, CPEB4, CR2, CREB5, CSF2, CX3CR1, CXCL10, CXCL5, CXCL9, CYBRD1, DOCK5, DSC1, DSE, DST, DTNA, EEIG1, EHD3, EIF3CL, ELL2, ENTPD1, EPSTI1, EREG, ERV3-1, ETV7, EVI5, FBXO6, FCER1A, FCHO2, FEN1, FGD4, FLT3, FMN1, FN1, FNBP1L, FOXP3, GAB1, GAPT, GAS2L3, GBP4, GGTA1, GIMAP6, GNAZ, GUCY1B1, GZF1, H2AC6, H2AC8, H2BC12, H2BC8, HECW2, HIF1A, HMCES, HOMER2, HORMAD1, HRK, HSPA8, IDS, IER3, IFI6, IFNG, IFNGR1, IL15RA, IL18RAP, IL1R1, IL1RAP, IL23A, IL32, IL33R, ISG15, ITSN1, IVNS1ABP, JADE2, JADE3, JAM3, JMJD1C, KHDRBS2, KIF27, KLF10, KLF5, LACC1, LARGE1, LCMT2, LEPR, LGALS3BP, LIPN, LONRF3, LRRC70, LSMEM1, MACIR, MAP1A, MAP3K20, MCL1, MCTP1, MFAP3L, MFSD12, MMD, MMP1, MRPS23, MS4A1, MS4A14, MTHFD1, MTRFR, MTURN, MYB, NABP1, NAMPT, NLRC5, NME8, NRGN, OAS2, OAS3, OGFRL1, OLR1, OMG, OSBPL11, OXTR, P2RY12, PARP12, PASK, PDE5A, PDE9A, PELI1, PELI2, PIK3IP1, PIP4P2, PKP2, PLA2G12A, PLAAT4, PLCB1, PNPLA8, PPP1R16B, PROS1, PSME2, PTGDS, PTGS1, PXDC1, PXMP2, PYM1, RGS18, RNASE4, RNF11, RNF213, RPUSD2, RSAD2, RTP4, SDC2, SEC14L2, SERPINB8, SERPING1, SGMS2, SH3BGRL2, SKIL, SLAMF7, SLC16A6, SLC38A11, SLC40A1, SLC60A2, SMIM3, SMOX, SOCS6, SPATA6, SPOCK2, SRGAP1, ST3GAL6, STARD7, STAT1, STK3, STX7, SUV39H1, TASL, TBC1D9, TCAF2, TEC, TET2, TFPI, THBS1, TLR4, TLR5, TLR6, TM6SF1, TMED5, TMEM170B, TMEM40, TNFRSF13B, TRMT6, TSC22D1, TTC21A, TYW2, UBE2L6, UGT8, VAPA, VCAN, VNN1, WDFY3, WDR49, ZFC3H1, ZNF117, ZNF532
